Gene lists read by software from the paper's tables and supplementary files (Rummagene). Names were converted to human gene symbols, whatever the organism studied; row order is not kept.

Genes (15): VTCN1, TNFRSF4, ICOS, CD8A, CEACAM8, VSIR, CD33, CD14, CD276, HAVCR2, IDO1, LAG3, FOXP3, CD68, CD274
Column: 41598_2021_88156_MOESM17_ESM.docx-0-Antibody; 41598_2021_88156_MOESM19_ESM.docx-0-Antibody_Ab
Caption: As described previously**1**  Supplementary Information 17

Paper: PMC8055659
